Gene lists read by software from the paper's tables and supplementary files (Rummagene). Names were converted to human gene symbols, whatever the organism studied; row order is not kept.

Genes (471): ABCB10 ABCB5 ABCG1 ACAA1 ACSL1 ADCY7 ADCY8 ADCY9 ADCYAP1R1 ADM ADORA2A ADRA2A ADRB3 AGO4 AGPAT5 AGXT AKAP9 AKT1 AKT1S1 AKT2 ALDH1A1 ALDOA ALG5 ALG8 AMPD2 AMY2A ANAPC2 ANAPC7 AP2M1 AP2S1 APOA5 APOB APOE AQP2 AQP3 ARCN1 ARF1 ARHGAP15 ARHGEF16 ARHGEF18 ARHGEF2 ARHGEF4 ARRB1 ARSK ASAH2B ASB12 ATP1A4 ATP1B1 ATP5MG ATP5PF ATP6V1C1 ATP6V1C2 AVPR1B B3GNT4 B4GALT6 BCAP31 BDKRB2 BIRC3 BUB3 C1GALT1C1 C7 CALM2 CALR CAMK2B CAMK2D CASP3 CASP9 CAT CBL CCL2 CCL28 CCNA2 CCND1 CCNO CD3G CD47 CD80 CDC20 CDC23 CDC25C CDC26 CDC27 CDC45 CDC6 CDCA8 CDH11 CDH18 CDH3 CDK1 CDK2 CDK4 CDK5 CDKN2C CENPQ CEP250 CEP290 CEPT1 CHRM5 CHRNB4 CHRNG CHST11 CHSY1 CHUK CLDN20 CNOT7 CNTN1 CNTN2 COL15A1 COL16A1 COL1A1 COL4A3 COX7C CPSF1 CPSF7 CR1 CREBBP CSTF3 CTNNB1 CTSB CTSZ CUBN CUL1 CXCR4 CYP11B1 CYP24A1 CYP26B1 CYP2R1 CYP39A1 CYP7A1 DCP1A DCPS DDX23 DEFB103A DEFB107A DEGS2 DHH DHX58 DLK1 DNAJB11 DNAJC19 DPYSL4 DTX1 DUSP6 DUSP7 E2F5 EBF1 ECSIT EGF EIF2AK2 EIF2B4 EIF3G EIF4B EIF4G2 EIF5A ELK1 ELOVL5 ELOVL7 EP300 EPN1 ERBB4 ESR1 EXOSC1 EXOSC3 EXOSC5 EXOSC8 EXOSC9 EXT2 F8 FANCF FAR1 FARS2 FBP2 FBXL5 FBXO4 FBXO5 FFAR4 FGF1 FGF10 FGF17 FGF23 FGF3 FGF4 FGF5 FGF6 FGF8 FGFR1 FGFR2 FGFR4 FKBP1A FN1 FOXO3 FYB1 FYN GABBR2 GABRG3 GBP5 GCLC GGT5 GINS2 GJA4 GJB5 GNAI1 GNAI3 GNAQ GNAS GNB1 GNB4 GNB5 GNG11 GNG12 GNG13 GNG3 GNG4 GNG7 GOT2 GP9 GPC2 GPD1L GPHN GRIN2A GRIN2B GRIN2C GSTA4 GTF2A1 GTF2A2 GTF2F2 GTF2H1 GTF2H3 GTF2H4 H2AC14 H2AC4 H2AX H2BC1 H2BC5 HDAC4 HIBADH HIF1AN HK2 HLA-C HLA-DQA1 HLA-DQA2 HLA-DRB1 HLA-DRB3 HLA-DRB5 HNF4A HPRT1 HRAS HS3ST1 HSD3B7 HSP90AA1 HSPG2 HTR7 IARS1 IDH3A IDI2 IFI6 IFNA4 IFNA8 IKBKG IL3 IL3RA INS IRAK1 ISL1 ITGB3 ITPR2 JAML KAT2B KCNB1 KCNK9 KIF3C KPNA1 LEFTY2 LMOD1 LPL LSM10 LSM5 LYN LYPLA1 LYVE1 MAGOH MAN2A1 MAP2K1 MAP3K7 MAPK10 MAPK11 MAPK3 MAPK7 MAPK8 MAPKAP1 MCM5 MCM6 MEF2C MEN1 MGAT4B MMP1 MMP13 MMUT MTMR14 MUC4 MYH11 MYL12B MYL4 MYO10 NARS2 NBN NCBP2 NCK2 NCOR1 NFKBIA NFKBIB NFX1 NFYB NGF NLRX1 NME1-NME2 NOD1 NOG NPHP4 NR0B1 NRAS NSF NT5C3A NTRK1 NUP133 NUP153 NUP188 NUP210 NUP35 NUP43 P2RX7 P2RY13 P2RY6 PABPN1 PCSK1 PDE10A PDE3B PDIA3 PDK3 PDP2 PEMT PFDN4 PFKFB2 PGM3 PHKA2 PI4K2B PIGK PIGP PIK3C3 PIK3CB PIK3R1 PKMYT1 PLA2G2E PLA2G2F PLA2G3 PLA2G4A PLA2G4D PLXNA2 POLB POLD1 POLD4 POLR1A POLR2B POLR2D POLR2F POLR2J POLR2K POLR3C POLR3D PPP2CB PPP2R5A PPP2R5B PPP2R5D PRIM2 PRKAB2 PRKACA PRKACB PROS1 PSENEN PSMA1 PSMA2 PSMA3 PSMA4 PSMA5 PSMA6 PSMA7 PSMB1 PTGER3 PTS RAD51 RAF1 RALGDS RAP1B RAPGEF4 RB1 RBPJ RFC4 RFNG RHEB RIMS1 RIPK2 RIPK3 RPA1 RPS27A RPTOR RSU1 RUNX2 S100B SAT1 SCN3B SCP2 SEC11A SEMA3A SEMA6D SH2B3 SHC2 SHTN1 SKP1 SLC14A2 SLC16A10 SLC1A2 SLC22A7 SLC29A4 SLC2A9 SLC39A10 SLC39A5 SLC3A2 SLC44A5 SLC6A12 SLC6A20 SLC8A1 SLIT2 SMAD2 SMAD4 SMAD7 SMURF1 SOCS3 SOS1 SPCS1 SPRY2 SPTAN1 SQSTM1 ST8SIA2 STX5 STXBP1 SULT2A1 SUMF2 TBK1 TJP2 TLR4 TPH1 TRADD TRIM25 TRIO TSC2 TSHB TUBA1C TUBA4A TXNIP TYROBP UBA52 UGGT1 UGT1A1 UNC93B1 UPP2 USP8 VAC14 VCAN VWF WEE1 XRCC1
Column: pone.0123047.s007.xlsx-Table_S6_C2_CPREACTOME_trt_5_--Unnamed_21

Genes (456): ABCB5 ABCB6 ABCG4 ACACA ACSL3 ADCY8 ADCY9 ADCYAP1 ADGRE1 ADM ADM2 ADRA2B AGT AGXT2 AKAP5 AKT2 AKT3 ALDH2 ALG6 ALG9 AMPD3 AMY2B ANAPC1 ANAPC4 AP2A1 AP2S1 APBB1IP APOBEC3G APOC2 AQP3 AQP4 ARF1 ARF3 ARHGAP17 ARHGEF17 ARHGEF2 ARHGEF3 ARHGEF6 ASAH1 ASB13 ATP1B1 ATP1B2 ATP5MF ATP5PO ATP6V1C2 ATP6V1D ATP6V1H AURKA B3GNT7 BCL2 BDKRB1 BLOC1S1 BMAL1 BMP1 BRS3 BTK C8A CALM3 CAMK2D CAMK4 CASP7 CCL2 CCL3 CCNA1 CCNB1 CD40 CD44 CD48 CD86 CDC20 CDC23 CDC26 CDC27 CDC6 CDC7 CDH12 CDH2 CDH4 CDK1 CDK7 CDK8 CDKN1A CDKN2D CENPA CEP290 CEP41 CERK CHAT CHEK1 CHRND CHST1 CHST12 CHSY3 CHUK CLDN22 CMA1 CNOT8 CNTN2 COL16A1 COL17A1 COL1A1 COL1A2 COL4A4 COX8A CPSF2 CREB1 CREBBP CRY1 CSTF1 CTDSP2 CTSK CYP11B2 CYP26C1 CYP27B1 CYP46A1 CYP7B1 DBNL DCK DCP1B DDX23 DDX6 DEFB103B DEFB107B DHX38 DIDO1 DLL1 DNAJB9 DNAJC6 DPP4 DPYSL5 DRD1 DTX2 DUSP7 ECSIT EGFR EGR2 EIF2B5 EIF3H EIF4A1 EIF4E EIF4G3 EIF5A2 ELK1 ELL ELOB ELOVL6 EP300 EPS15 EREG ESR2 EXOSC2 EXOSC4 EXOSC6 EXOSC9 F7 F9 FANCG FAR2 FARSA FBXO4 FBXO6 FGF10 FGF17 FGF18 FGF3 FGF4 FGF5 FGF6 FGF7 FGF8 FGF9 FOS FOXO4 FURIN FYN GABRA1 GABRR1 GALNT1 GAPDH GBP6 GC GCLM GFAP GGT7 GINS4 GJA5 GJB6 GLB1 GNAI2 GNAL GNB1 GNB2 GNB5 GNG10 GNG12 GNG13 GNG2 GNG4 GNG5 GNG8 GP1BA GPAT4 GPC3 GPI GRAP2 GRB2 GRIN2B GRIN2C GRIN2D GRK2 GSTA5 GSTO1 GTF2A2 GTF2B GTF2H1 GTF2H2 GTF2H3 GTF2H4 H2AC6 H2AX H2AZ1 H2BC1 H2BC3 H3-3B HDAC1 HDAC5 HIBCH HIF3A HK3 HLA-DQA2 HLA-DRB1 HLA-DRB3 HLA-DRB5 HLA-F HNF4G HS3ST2 HSD17B12 HSPA1B IDH3B IDS IFIT1 IFNA5 IFNAR1 IL2 IL3RA IL5 IRAK1 IRAK2 ITGA2B ITPR3 KARS1 KCNB2 KDSR KHSRP KIF4A KLKB1 KPNB1 LBR LCAT LCK LCLAT1 LEP LSM11 LSM6 LYN MAFA MAG MANEA MAP2K2 MAPK11 MAPK12 MAPKAPK2 MCM10 MCM6 MCM7 MGAT4C MLST8 MMP14 MMP2 MNAT1 MTMR2 MTTP MUC5AC MYC MYH14 MYL6 MYO5A NCBP1 NCK1 NEB NFKBIA NFKBIB NME2 NOD1 NOD2 NODAL NOS3 NPAS2 NPHS1 NR0B2 NRAS NT5E NTRK1 NUDT21 NUP107 NUP153 NUP155 NUP205 NUP214 NUP37 NUP50 OAT ORC1 OTUD5 P2RY14 PAK1 PANX1 PAPOLA PARS2 PAX6 PCCA PDE11A PDE5A PDK4 PDPK1 PDPR PFDN5 PFKFB3 PHKB PHOSPHO1 PICK1 PIGL PIGQ PIK3C2A PIK3R1 PIK3R2 PIK3R4 PLA2G2F PLA2G3 PLA2G4A PLA2G4D PLA2G4F PLCG1 PLK1 PLXNA3 PMAIP1 PMM1 PNP POLD1 POLD2 POLE POLR1B POLR2C POLR2E POLR2G POLR2H POLR2K POLR2L POLR3D POLR3E POMC PPM1A PPP2CA PPP2R1A PPP2R5B PPP2R5C PRKACB PRKACG PRKAG1 PRKDC PRL PSIP1 PSMA2 PSMA3 PSMA4 PSMA5 PSMA6 PSMA7 PSMA8 PSMB10 PTGER4 RAD52 RASGRP1 RFC2 RFC5 RIT1 RPA1 RPA2 RPL10 RPTOR RXRA S100A12 SAA1 SAR1B SAV1 SCN4A SCP2 SEC11C SEL1L SEMA7A SERPINC1 SH3GL2 SHC1 SHC3 SKI SLC16A1 SLC17A1 SLC17A7 SLC1A3 SLC22A8 SLC33A1 SLC39A2 SLC39A6 SLC43A1 SLC5A7 SLC6A3 SLC8A2 SLC9A1 SMAD3 SMOX SMURF1 SMURF2 SNAP25 SNF8 SNW1 SOCS1 SOS1 SPCS2 SPR SQSTM1 SRC ST8SIA3 STAT1 STAT5A STK11 STX6 SULT2B1 SYT1 TAB1 TAS1R1 TESK1 TFDP1 TGFB1 TIMM10B TLN1 TPH2 TRAF2 TRAF3 TRAF6 TUBA3C TUBB1 UGGT2 UROD VIM WASL XBP1
Column: pone.0123047.s007.xlsx-Table_S6_C2_CPREACTOME_trt_5_--Unnamed_22

Genes (443): ABCB6 ABCC1 ABCG5 ACACB ACSL4 ADCY9 ADCYAP1R1 ADGRE2 ADM2 ADORA2A ADRA2A ADRB1 AGT AGTR1 AHCY AKAP9 AKT1 AKT3 ALCAM ALG8 ANAPC10 ANAPC5 AP2A2 APOA1 APOC3 APRT AQP4 ARF1 ARFGAP1 ARHGAP18 ARHGAP35 ARHGEF18 ARHGEF3 ARHGEF4 ARHGEF9 ARSA ARSB ASAH2 ASB15 ATM ATP1B2 ATP1B3 ATP5MG ATP6V1D ATP6V1E1 AURKB AVP B2M B4GALT1 BCL2L1 BDKRB2 BLOC1S3 BPNT1 C1QA C3 C8B CALU CAMK4 CAMKK1 CARD11 CASP8 CCL3L1 CCNA2 CCNB2 CCNC CD40LG CD58 CDC26 CDC27 CDC42 CDC45 CDC7 CDH13 CDH24 CDH5 CDK1 CDK2 CDKN1A CDKN1B CENPC CEP41 CEP57 CETP CHEK2 CHKA CHRNE CHST13 CHST2 CKS1B CLDN3 CNTN1 CNTN6 COL17A1 COL19A1 COL1A2 COL2A1 COL4A5 CPE CPSF3 CREB1 CRY2 CSGALNACT1 CSTF2 CTSA CTSL CUL1 CUL7 CYC1 CYLD CYP17A1 CYP27A1 CYP2R1 CYP7A1 CYP8B1 DCP1A DCP2 DDB1 DEFB104A DEFB108B DFFA DGUOK DHX38 DHX9 DIS3 DKC1 DLG1 DLL4 DNAJC3 DNASE2 DOCK1 DOLK DRD2 DSG1 DTX4 ECSIT EIF2S1 EIF3I EIF4A2 EIF4G1 ELK1 ELOVL7 EP300 EPS15L1 ERBB2 ERCC2 ESRRA EXOSC3 EXOSC5 EXOSC7 F10 FADD FANCL FARSB FBXO6 FBXW2 FFAR1 FGA FGF17 FGF18 FGF19 FGF4 FGF5 FGF6 FGF7 FGF8 FGF9 FGFR1 FLNB FOS FOXO1 FURIN FXN GAB2 GABRA2 GABRR2 GALNT10 GAPDHS GBP7 GH1 GJA8 GJB7 GLCE GLYAT GNAI3 GNB2 GNB3 GNG10 GNG11 GNG13 GNG2 GNG3 GNG5 GNG7 GNGT1 GNPAT GOT1 GP1BB GPC4 GRIN2C GRIN2D GSK3A GSTM1 GSTO2 GTF2B GTF2E1 GTF2H2 GTF2H4 H2AC4 H2AC7 H2AZ1 H2BC3 H3-3A H3-3B HDAC1 HDAC3 HDAC6 HLA-DPA1 HLA-DRB1 HLA-DRB3 HLA-DRB5 HLA-G HMGB1 HRAS HS3ST3A1 HSD11B1 HSD17B10 IAPP IDH3G IDUA IFIT2 IFNA6 IFNAR2 IL2RA IL5 IL5RA IPO5 IRAK2 IRAK3 ITGA5 ITPR2 JUN KCNC1 KIF4B KNG1 LARS1 LCK LIG1 LIN37 LPCAT1 MAGOH MAP3K14 MAPK1 MAPK11 MAPK13 MAPK14 MAPKAPK2 MAPKAPK3 MASP1 MCFD2 MCM2 MCM7 MCM8 MEF2A MGAT5 MMP1 MMP15 MNAT1 MT-ATP6 MTMR3 MTOR MUC5B MYBPC1 MYH9 MYL6B NCBP1 NCBP2 NCOR1 NEO1 NEUROD1 NFKBIB NME4 NOD2 NOSIP NR1D1 NRG1 NT5M NTRK1 NUP133 NUP155 NUP188 NUP210 NUP35 NUP43 NUP54 P2RY2 P4HB PABPN1 PAK2 PAPPA PATL1 PCBP2 PCCB PCF11 PCNA PCSK1 PCSK6 PDE1A PDE6A PDP1 PFDN6 PFKFB4 PHGDH PHKG1 PIGM PIGV PIK3C2B PIK3CA PIK3R2 PIK3R3 PIKFYVE PLA2G3 PLA2G4A PLA2G4D PLA2G4F PLA2G5 PLTP PMM2 POLD2 POLD3 POLE2 POLR1C POLR2D POLR2F POLR2H POLR2K POLR2L POLR3A POLR3E POLR3F PPA2 PPP2CB PPP2R1B PPP2R5C PPP2R5D PPP3R1 PRKAA1 PRKACG PRKAG2 PRKCA PRLR PROS1 PSMA3 PSMA4 PSMA5 PSMA6 PSMA7 PSMA8 PSMB1 PSMB2 PSTPIP1 PTGFR PTK2 RAC1 RAD50 RAF1 RASGRP2 RBL1 RBX1 RELA RFC3 RIPK2 RIT2 RPA1 RPA2 RPA3 RPL10 RPL10A RPS27A S100B SCN5A SEC13 SEMA3A SHC2 SLC16A3 SLC17A5 SLC18A2 SLC1A4 SLC27A2 SLC35A1 SLC39A3 SLC39A7 SLC43A2 SLC44A1 SLC6A1 SLC6A5 SLC8A3 SMAD1 SMAD4 SMARCD3 SMS SMURF2 SOCS6 SOS1 SOS2 SPCS1 SPCS3 ST3GAL3 ST8SIA6 STAB2 STAM STAT1 STAT5B STK11 STK3 STRADA STX1A STX7 SULT4A1 SUMO1 TAB2 TAS1R2 TCAP TECR TGFBR1 TGIF1 THBD TLN1 TNPO1 TPO TRAF6 TREM2 TRIM25 TSHB TUBA3D TUBB2A UBA52 UNC13B UROS VASP WEE1 XRCC4 YWHAB ZAP70
Column: pone.0123047.s007.xlsx-Table_S6_C2_CPREACTOME_trt_5_--Unnamed_23

Genes (415): ABCC1 ABCC11 ABCG8 ACADL ACSL5 ADGRE3 ADORA1 ADORA2A ADORA2B ADRB2 AGPAT1 AGTR2 AKAP5 AKT1S1 ALB ALDH18A1 ALDH2 ALG9 ANAPC11 ANAPC7 ANGPTL4 AP2B1 APOE APP AQP5 ARHGAP19 ARHGEF11 ARHGEF2 ARHGEF4 ARHGEF6 ARRB1 ARSB ASAH2B ASB16 ATIC ATP1B3 ATP2A1 ATP5PO ATP6V1E1 ATP6V1E2 ATP6V1H ATR AVPR2 B3GALT6 B4GALT2 BAD BCL2L11 BRS3 C1QB C3AR1 C8G CANX CAP1 CASP9 CCL3L3 CCNB1 CCNE1 CD247 CD28 CD36 CD81 CDC27 CDC6 CDCA8 CDH15 CDH3 CDH6 CDK1 CDK2 CDK5 CDK5RAP2 CDKN1B CENPH CEP57 CEP63 CHKB CHRNG CHST14 CHST5 CHUK CLDN4 CLTA CNDP2 CNTNAP1 COL19A1 COL1A1 COL2A1 COL3A1 CPSF7 CREB1 CREBBP CRK CSGALNACT2 CSK CSNK1D CSTF3 CTDSP2 CTSS CUBN CUL1 CXXC1 CYCS CYP19A1 CYP27B1 CYP7B1 DBF4 DCP1B DCPS DDB2 DEFB104B DEFB110 DFFB DGAT1 DHX9 DNA2 DNAJC8 DNER DNM2 DOCK10 DOLPP1 DRD3 DSG2 EDC3 EDEM1 EIF2S2 EIF3J EIF4A3 ELK1 ENPP7 EPB41L1 ERBB3 ERCC3 ESRRB EXOSC4 EXOSC6 EXOSC8 F2 FABP4 FANCM FARP2 FASN FBXW11 FBXW2 FBXW4 FER FFAR4 FGB FGF18 FGF19 FGF2 FGF5 FGF6 FGF7 FGF8 FGF9 FGFR1 FOS FOXO3 GABRA3 GALNT11 GART GATA4 GBE1 GC GFER GH2 GJA9 GJC1 GLRA1 GNAL GNAS GNB3 GNB4 GNG11 GNG12 GNG2 GNG3 GNG4 GNG7 GNG8 GNGT2 GP5 GPC1 GPC5 GRB2 GRIN2D GSS GSTM4 GTF2E1 GTF2E2 GTF2H3 GTF3C2 H2AC4 H2AC6 H2AC8 H2BC5 H3-3A HACL1 HDAC7 HERC5 HLA-A HLA-DPB1 HLA-DRB3 HLA-DRB5 HMGB1 HS3ST3B1 HSD17B1 HSD17B4 HSP90AB1 IFIT3 IFNA7 IFNB1 IKBKB IL2RB IL5RA INPPL1 INS IRAK4 IRS1 ITGA9 ITPR3 IVD JAG1 JUN JUNB KCNC2 KIF5A KPNA1 L1CAM L2HGDH LCK LIG1 LIN52 LPCAT4 MAML1 MAP2K6 MAP3K8 MAPK14 MAPK3 MASP2 MAT1A MAX MCM10 MCM3 MCM8 MED1 MEF2A MEF2C MGAT1 MMP16 MNAT1 MOCOS MT-ATP8 MTMR4 MUC6 MYBPC2 MYL12B MYL9 NAGLU NCBP1 NCBP2 NCOR2 NEFL NFKBIE NFX1 NGF NKX2-2 NOSTRIN NR1D2 NRG2 NTN1 NUP107 NUP153 NUP188 NUP205 NUP214 NUP37 NUP50 NUP62 ORC1 OSBP P2RY4 PAG1 PAK4 PAPOLA PAPPA2 PCNA PCSK2 PDE1B PDE6B PDP2 PDPK1 PFKL PHKG2 PIGN PIGW PIK3C2G PIK3CB PIN1 PLA2G4A PLA2G4C PLA2G4F PLA2G5 PLBD1 PLCG1 POLA1 POLD3 POLD4 POLR1A POLR1D POLR2E POLR2G POLR2I POLR2L POLR3B POLR3F POLR3GL POMC PPARA PPIA PPP2R1A PPP2R5A PPP2R5D PPP2R5E PRCP PRIM1 PRKAA2 PRKAG3 PRKAR1A PRKCB PSAT1 PSMA4 PSMA5 PSMA6 PSMA7 PSMA8 PSMB1 PSMB10 PSMB3 PTGIR PTPN1 PYCARD RAD51 RAP1A RAPGEF1 RELA RFC4 RNF135 RPA2 RPA3 RPL10A RPS27A RRM1 SAA1 SACM1L SAR1B SCARB1 SCN7A SEC11A SEC23A SEMA3A SHC1 SHC3 SIPA1 SLC16A7 SLC17A6 SLC18A3 SLC1A5 SLC27A5 SLC35A2 SLC39A4 SLC39A8 SLC44A2 SLC6A11 SLC6A12 SLC6A6 SMAD2 SMAD4 SMAD7 SOS1 SPCS2 SRM ST3GAL6 ST6GAL1 STAM2 STAT3 STIM1 STK4 STRADA STRADB STRAP STX8 STXBP1 TAB1 TAB3 TAS1R3 TBL1X TCP1 TFDP1 TGFBR2 TGIF2 TK1 TMOD1 TSHB TUBA4A TUBB2B TYROBP UBA52 UBE2D1 VAMP2 VWF XPO1 XRCC5 XRN1 YWHAB
Column: pone.0123047.s007.xlsx-Table_S6_C2_CPREACTOME_trt_5_--Unnamed_24

Genes (401): ABCC11 ABCC2 ACADM ACSL6 ADORA2A ADRB1 ADRB3 AKAP5 AKAP9 AKT2 ALDH4A1 ALDH5A1 ALDOA ANAPC13 ANK1 ANXA1 AP1B1 AP2M1 AP3M1 APOA1 AQP6 ARHGAP20 ARHGEF12 ARHGEF3 ARHGEF6 ARHGEF9 ARRB1 ARSL ASB17 ATP2A1 ATP2A2 ATP6V1E2 ATP6V1F ATRIP B2M B3GAT1 B4GALT3 B9D2 BCAR1 BCL2L11 BCR BID BLOC1S1 BMP1 BORCS8 BRAF BTC C1QC C5 C9 CAD CALM1 CASR CBL CCL4 CCNE2 CD28 CD36 CD4 CD74 CD8A CDC14A CDC27 CDC7 CDH18 CDH4 CDH7 CDK19 CDK2 CDK4 CDK7 CDT1 CENPI CEP43 CEP63 CEP70 CERK CHPT1 CHST15 CHST6 CIITA CLDN5 CLTC COL1A1 COL1A2 COL3A1 COL4A1 COMT CREB1 CSK CSNK1E CSNK2A1 CSPG4 CSTF1 CTDP1 CTLA4 CTSG CUL1 CYCS CYP1A1 CYP2A13 CYP8B1 DCP2 DDX6 DEFB105A DEFB112 DGAT2 DNAJC8 DNM1 DNM1L DOCK2 DPAGT1 DRD5 DSG3 DTX1 E2F1 EDC4 EFTUD2 EIF2S3 EIF3K EIF4E ERBB4 ERCC1 ESRRG EXOSC5 EXOSC7 EXOSC9 EXTL3 F7 FBXW4 FBXW5 FEN1 FES FGF1 FGF19 FGF2 FGF20 FGF6 FGF7 FGF8 FGF9 FGFR2 FGG FOS FOXO1 FOXO4 FZD1 GABRA4 GAL3ST1 GALNT12 GCG GDA GHR GJB1 GJC2 GLRA2 GNAI1 GNAS GNAZ GNB1 GNB4 GNB5 GNG12 GNG13 GNG3 GNG4 GNG5 GNG8 GNGT1 GNS GOT1 GP9 GPC2 GPC6 GRIA1 GRIN1 GRK2 GRPEL1 GSTA1 GSTM5 GTF2E2 GTF2F1 GTF2H3 GTF2H4 GTF3C3 H2AC14 H2AC6 H2AC7 H2BC5 H2BC9 HARS1 HCK HDAC3 HDAC8 HGS HLA-B HLA-DQA1 HLA-DRB5 HMGB1 HRAS HS3ST4 HSD11B1 HSD17B12 HSD17B3 HSD17B4 HSD3B7 HSPG2 HUS1 IFIT1 IFITM1 IFNA8 IKBKB IKBKE IL2RG INPPL1 INSM1 IRS2 ITGAV ITPR2 JAG2 JAK1 KAT2A KCNC3 KCNJ10 KIF5B KPNB1 LDHA LIN54 LSS LYN MAML2 MAP2K1 MAP3K7 MAPK1 MAPK3 MAPK7 MAPKAP1 MAT2A MBL2 MCCC1 MCM2 MCM4 MDH1 MDH2 MGAT2 MGLL MMP17 MNAT1 MOCS1 MT-ATP6 MT-CO1 MT-CYB MTMR6 MUC7 MYH11 MYL6 MYL9 NAMPT NARS1 NCBP1 NCBP2 NKX6-1 NR1H2 NRAS NRG4 NTN4 NUDT21 NUP133 NUP155 NUP205 NUP210 NUP35 NUP43 NUP54 NUP85 ORC1 ORC2 P2RY6 PAK6 PARN PARP1 PAX6 PCF11 PDCD1 PDE2A PDE6G PDPR PFKM PIGO PIGX PIK3CA PIK3CG PIK3R1 PLA2G10 PLA2G4C PLA2G4D PLA2G5 PLG PLPP1 PLXNB1 POLA1 POLD4 POLR1B POLR2A POLR2F POLR2H POLR2J POLR3A POLR3C POLR3GL POLR3H PPARGC1A PPP2CA PPP2R1B PPP2R5B PPP2R5E PPP3CA PRIM2 PRKAB1 PRKAR1B PRKCB PRKCG PRKG2 PSMA5 PSMA6 PSMA7 PSMA8 PSMB1 PSMB10 PSMB2 PSMB4 PSPH PTPN6 PTPRC PYGB RAB27A RAD52 RAF1 RAP1A RAPGEF1 RARS2 RASGRF1 RFC5 RIPK2 RNF125 RPA3 RRM2 S100A12 SCN8A SDC1 SEC11C SEC24B SERPING1 SHC1 SLC16A8 SLC17A7 SLC1A1 SLC1A6 SLC25A20 SLC35A3 SLC39A5 SLC44A3 SLC6A12 SLC6A14 SLC6A7 SMAD3 SMAD5 SMUG1 SMURF1 SOS1 SPCS3 SRC ST8SIA2 STAT5A STRADB STUB1 SYK SYT1 TAB2 TBL1XR1 TBXA2R TICAM1 TJP1 TK2 TMED2 TNNC1 TP53 TPTE2 TRAF6 TRIM33 TRPC3 TSG101 TUBA1A TUBB1 TUBB3 TXN UBA52 UBE2D2 VAMP1 XRCC6 YWHAB
Column: pone.0123047.s007.xlsx-Table_S6_C2_CPREACTOME_trt_5_--Unnamed_25

Genes (391): ABCC2 ABCC3 ACADS ADORA2B ADRB2 AGPAT1 AGT AKAP13 AKT3 ALDH2 ALDH6A1 ANAPC2 ANK3 AP1G1 AP2A1 AP2S1 APLNR AQP7 ARFGEF2 ARHGAP22 ARHGEF4 ARHGEF9 ARRB2 ARSF ARTN ASB2 ATP2A2 ATP2A3 ATP6V1F ATP6V1G1 AURKA B3GAT2 B4GALT4 BAD BANF1 BIRC2 BIRC5 BLOC1S3 BLOC1S4 BORCS8-MEF2B BRAF C1S C5AR1 CACNA1A CALM1 CALM2 CAT CAV1 CBLB CCK CCL5 CD4 CD46 CD63 CD8B CDC16 CDCA8 CDH2 CDH5 CDH8 CDK1 CDK6 CDK8 CDT1 CENPK CEP70 CEP72 CERS2 CHST3 CISH CKS1B CLDN6 CLTA COL1A2 COL21A1 COL4A1 COL4A2 CPAP CRLS1 CSH1 CSNK2A2 CSTF2 CUL1 CUL7 CXADR CYP11A1 CYP1A2 CYP2A6 DCN DCPS DCTN1 DEFB105B DEFB113 DHX38 DIABLO DIS3 DLK1 DNM2 DOCK3 DPM1 DSG1 DSP DTX2 E2F2 ECT2 EFTUD2 EIF3A EIF4A1 EIF4E2 ELOC ELOVL1 ERCC2 EREG ETFA EXOSC6 EXOSC8 F11R F9 FABP6 FAU FBXW5 FBXW7 FGF10 FGF2 FGF20 FGF22 FGF7 FGF8 FGF9 FGFR1 FGFR1OP2 FKBP14 FKBP6 FMOD FOXO1 FOXO3 FUS FYN FZD10 GAB1 GABRA5 GALC GALNT13 GIP GJB2 GJD2 GLRA3 GMPR GNAI1 GNAI2 GNB1 GNB2 GNB5 GNG10 GNG13 GNG2 GNG4 GNG5 GNG7 GNGT1 GNGT2 GOT2 GP1BA GPC3 GRB2 GRIA2 GRIN2A GRPEL2 GSK3A GSTA2 GSTO1 GTF2A1 GTF2F1 GTF2F2 GTF2H4 GTF3C4 GXYLT1 H2AC7 H2AC8 H2BC1 H3-3B HARS2 HBEGF HDAC1 HDAC9 HELZ2 HGF HLA-C HLA-DQA2 HMGB1 HNRNPD HRH1 HS3ST5 HSD17B1 HSD3B1 HSPA8 IDH1 IFIH1 IFITM2 IFNB1 IKBKB IKBKG IL3 IRF3 ITGB1 ITGB5 ITK ITPR3 JAK1 JAK2 JAML KAT2B KCNC4 KCNJ12 KIF9 KLF4 LCAT LDHB LIG1 LIN9 MAFA MAML3 MAP2K2 MAP2K4 MAPK1 MAPK11 MAPK8 MAPKAP1 MAPKAPK2 MAT2B MCCC2 MCM3 MCM5 MDH2 MGAT3 MIB1 MLST8 MMP2 MNAT1 MOCS2 MSMO1 MSN MT-ATP8 MT-CO2 MTMR7 MUCL1 MYC MYH3 MYLK NCBP2 NCK1 NCOA1 NFX1 NNT NR1H3 NRG1 NTRK1 NUP153 NUP188 NUP210 NUP214 NUP37 NUP50 NUP62 NUP88 ORC2 ORC3 PABPN1 PAK5 PAX6 PCSK1 PDCD1LG2 PDE3A PDE9A PEX19 PFKP PIGP PIK3CB PIK3R1 PIK3R2 PITPNA PLA2G12A PLA2G4D PLA2G4F PLPP3 POLA2 POLR1C POLR2A POLR2B POLR2G POLR2I POLR2K POLR3B POLR3D POLR3H POLR3K PPA1 PPM1A PPP2CB PPP2R5C PPP2R5D PPP3CB PRKAB2 PRKAR2A PRKCD PSMA1 PSMA6 PSMA7 PSMA8 PSMB1 PSMB10 PSMB2 PSMB3 PSMB5 PTPN1 PTS PYCR1 PYGL RAC1 RAF1 RAP1A RAP1B RASGRF2 RFC2 RNF135 RPA1 RPL11 RPS27A RRM2B S100A12 S100B SARS2 SCP2 SDC2 SEC24C SEMA6D SERPINE1 SH2B1 SLBP SLC16A1 SLC17A8 SLC18A1 SLC1A6 SLC1A7 SLC25A1 SLC30A5 SLC35B2 SLC39A6 SLC44A4 SLC6A14 SLC6A15 SLC6A9 SMAD4 SMAD6 SMUG1 SMURF2 SOS1 SPCS1 SPTA1 ST8SIA3 STAT5B STK11 SYT2 TAB3 TBX5 TDG TEK TFDP1 TGFB1 TJP2 TLR3 TNNC2 TP53BP1 TRPC6 TSC1 TUBA1C TUBB2A TUBB4A TXNIP TYMP UBA52 UBE2D3 VAC14 VAMP2 VAV1 VWF YES1 YWHAB YWHAZ ZFP36 ZFP36L1
Column: pone.0123047.s007.xlsx-Table_S6_C2_CPREACTOME_trt_5_--Unnamed_26

Genes (376): ABCC3 ABCC4 ACADVL ADORA3 ADRB3 AGPAT2 AGTR1 AKT1 ALDH5A1 ALDH7A1 ANAPC4 ANGPT1 AP1M1 AP2A1 AP2A2 APP AQP8 ARHGAP24 ARHGEF6 ARHGEF9 ARSA ARSG ASB3 ATP2A3 ATP2B2 ATP6V1G1 ATP6V1G2 AURKB B3GAT3 B4GALT5 BCAR1 BCL2L11 BMF BSG BTRC C2 CACNA1G CACNB2 CALM1 CALM2 CALM3 CAVIN1 CCKAR CCL7 CD19 CD55 CD8B CD9 CD96 CDA CDC20 CDC42 CDH24 CDH6 CDH9 CDK2 CDK7 CENPA CENPL CEP135 CEP72 CEP76 CERS3 CETP CHMP2A CHST7 CLDN7 CLOCK CLTC COL21A1 COL22A1 COL4A2 COL4A3 CPD CRIPTO CRK CSN2 CSNK2B CSTF3 CUL1 CXXC1 CYP11B1 CYP1B1 CYP2B6 DBP DDIT3 DDX20 DEFB106A DEFB114 DGAT1 DLL1 DOCK4 DOK2 DPM2 DSG2 DTX4 DUSP3 DYNLL1 E2F3 EDC3 EIF3B EIF4A2 EIF4E EIF4E3 ELL ELOVL2 ERCC3 ETFB EXOSC7 EXOSC9 FBN1 FBXW7 FGD1 FGF17 FGF20 FGF22 FGF23 FGF8 FGF9 FGFR1 FGFR2 FKBP9 FNTA FOXO1 FOXO3 FOXO4 FURIN FZD2 GAB2 GABRA6 GALNT14 GBA1 GJB3 GJD4 GLB1 GLP1R GLRB GMPR2 GNAI2 GNAI3 GNB2 GNB3 GNG10 GNG11 GNG2 GNG3 GNG5 GNG7 GNG8 GNGT2 GOSR2 GP1BB GPC4 GPI GRAP2 GRB2 GRIA3 GRIN2B GSTA3 GSTO2 GTF2A2 GTF2F1 GTF2F2 GTF2H1 GTF3C5 GXYLT2 H2AC14 H2AC4 H2AC8 H2AX H2BC11 H2BC3 H3-3B HBEGF HCN1 HES1 HLA-A HLA-DPA1 HLA-DRB1 HNF4A HRAS HRH2 HS3ST6 HSCB HSD17B3 HSD17B4 HSD3B2 HSP90AA1 HSPA1B IARS1 IFITM3 IFNA1 IKBKB IKBKE IKBKG IL3RA IRAK1 ISG15 ITGA2B ITGB3 JAK2 JAK3 KCND1 KCNJ1 KCNJ15 KERA KIFAP3 KLF5 LAT LCK LDLR LFNG LNPEP M6PR MAGOH MAMLD1 MAP2K3 MAP2K6 MAPK12 MAPK9 MAPKAPK3 MCM4 MCM6 MDM2 MEF2C MEN1 MGAT4A MIB2 MMP24 MNAT1 MOCS3 MRI1 MT-CO3 MTOR MVD MYH6 MYL9 NCOA2 NEFL NEUROD1 NR1I2 NRG2 NUDT21 NUMB NUP155 NUP205 NUP214 NUP35 NUP43 NUP54 NUP85 NUP93 OCRL OGDH ORAI1 ORC3 ORC4 PABPC1 PAPOLA PC PCNA PDE1A PDE3B PDX1 PEX3 PFN1 PGAM1 PHYH PIGQ PIK3CD PIK3R2 PKMYT1 PLA2G1B PLA2G4F PLA2G5 PLCB1 PLCG1 PLPP2 POLD1 POLR1D POLR2A POLR2B POLR2C POLR2H POLR2J POLR2L POLR3C POLR3E POLR3K PPIL2 PPP2R1A PPP2R5D PPP3R1 PRKAG1 PRKAR2B PRKCE PRKG1 PSIP1 PSMA2 PSMA7 PSMA8 PSMB1 PSMB10 PSMB2 PSMB3 PSMB4 PSMB6 PTPN6 PYGM RAC2 RAD23B RAF1 RAPGEF1 RAPGEF3 RBL1 RFC3 RORA RPA2 RPL11 RPL12 RPS27A RPS6KA1 S100B SAA1 SDC3 SEC11A SEC24D SHC1 SLC16A3 SLC18A2 SLC1A1 SLC1A7 SLC25A10 SLC27A2 SLC30A7 SLC35B4 SLC39A7 SLC44A5 SLC6A15 SLC6A18 SMAD2 SMAD7 SNRPB SOCS1 SORBS1 SPCS2 SPR SPTAN1 ST3GAL1 ST8SIA6 STRADA STRAP TARS2 TDG TEAD1 TECR TGFBR1 TK2 TNNI1 TRAF6 TRIM24 TRPC7 TSC2 TUBA3C TUBB2B TUBB4B TXN TYMS UBA52 UBE2D1 VAMP1 VHL VPS25 WWC1 YES1 ZBP1
Column: pone.0123047.s007.xlsx-Table_S6_C2_CPREACTOME_trt_5_--Unnamed_27

Genes (367): ABCC4 ABCC5 ACAT1 ADRA1A AGPAT3 AGTR2 AKT1S1 ALDH9A1 ANAPC5 ANGPT2 AP1M2 AP2A1 AP2A2 AP2B1 AQP9 ARHGAP25 ARHGEF9 ARSB ARSH ASB4 ATP2B2 ATP2B3 ATP6V1G2 ATP6V1G3 AVP B4GALT6 BDKRB1 BMX BRAF BRPF3 BUB1 C3 CACNA1H CACNB3 CALM2 CALM3 CAMK4 CASP2 CCK CCKBR CCNH CCNT1 CCR1 CD79A CDC23 CDH1 CDH3 CDH7 CDKN1A CENPC CENPM CEP164 CEP76 CERS4 CETN2 CFB CFD CHMP2B CHST9 CLDN1 CLDN8 CLPS CMPK1 COL22A1 COL23A1 COL4A3 COL4A4 COX4I1 CPT1A CRKL CTDP1 CTNNA1 CTSA CTSZ CUL1 CYP11B2 CYP21A2 CYP2C18 DBF4 DCP2 DCX DDX11 DDX23 DDX6 DEFB106B DEFB115 DGAT2 DLL4 DNA2 DNAJC6 DOCK2 DOCK5 DPM3 DSG3 DUSP4 DYNLL2 E2F4 ECT2 EDC4 EIF3C EIF4A3 EIF4B EIF4G1 ELOB ELOVL3 EP300 ERCC2 ERCC4 ESAM ETFDH EXOSC8 FGA FGD2 FGF18 FGF22 FGF23 FGF3 FGF9 FGFR1 FGFR2 FGFR3 FKBP9 FOXO3 FOXO4 FUS FZD3 GABRB1 GALNT2 GAS2 GBA2 GGCX GJB4 GMPS GNA11 GNAI3 GNAO1 GNB3 GNG10 GNG11 GNG12 GNG3 GNG4 GNG7 GNG8 GNGT1 GNS GP5 GPC5 GRB2 GRIA4 GRIN2C GSK3A GSTA4 GSTP1 GTF2B GTF2F2 GTF2H1 GTF2H2 GYG1 H2AC14 H2AC4 H2AC6 H2AX H2AZ1 H2BC1 H2BC12 H2BC9 HCN2 HERPUD1 HES5 HLA-DPB1 HLA-DRB3 HNF4G HRH3 HS6ST1 HSD3B1 HSD3B7 HSP90AB1 HSPA8 HSPA9 HSPG2 HTR3A IARS2 IFNA1 IFNA10 IKBKB IKBKE IL5 IRAK1 IRAK2 IRF1 ITGB3 JAK1 JAK3 KCND2 KCNJ10 KCNJ16 KIF13A KIFC1 L1CAM LCK LDLRAP1 LEP LGMN LUM MAP2K4 MAP3K3 MAPK13 MAPKAP1 MAPKAPK2 MCM5 MCM7 MEF2D MGAT4B MLST8 MMP25 MNAT1 MOV10 MT-CO1 MTAP MTHFD1 MTMR4 MVK MYBL2 MYH8 NCBP1 NCOA3 NCOR1 NCSTN NELFE NEUROG3 NGF NR1I3 NRG4 NUP188 NUP210 NUP35 NUP37 NUP50 NUP58 NUP62 NUP88 ORC4 ORC5 PABPN1 PAIP1 PAK1 PALB2 PCF11 PCK1 PCNA PDE1A PDE1B PDE5A PDPK1 PFN2 PGAM2 PI4K2A PIGS PIK3AP1 PIK3CA PIK3CG PIK3R3 PKLR PLA2G2A PLA2G5 PLA2G6 PLCB2 PLXNB1 POLD1 POLD2 POLR2A POLR2B POLR2C POLR2D POLR2H POLR2I POLR2K POLR3D POLR3F POU2F1 PPM1L PPP2R1B PPP2R5E PRKACA PRKAG2 PRKCH PRKCQ PRKG2 PSMA1 PSMA3 PSMA8 PSMB1 PSMB10 PSMB2 PSMB3 PSMB4 PSMB5 PSMB7 PTGIR RALA RAPGEF4 RARS1 RDX RFC4 RHOA RPA1 RPA3 RPL12 RPS10 RPS27A RPS6KA2 RXRA SAA1 SCP2 SDC4 SDHA SEC11C SEC31A SH3GL2 SLC16A1 SLC16A8 SLC1A2 SLC22A1 SLC22A2 SLC27A5 SLC32A1 SLC35C1 SLC39A8 SLC6A18 SLC6A19 SMAD3 SMURF1 SNAP25 SNRPD3 SOCS1 SOCS2 SORBS3 SOS1 SPCS3 SPTB SPTBN1 SSB ST3GAL2 STRADB STUB1 TAF1A TEAD2 TGFBR2 TNNI2 TRAF2 TUBA3D TUBB3 TUBB6 TXNRD1 TYMS UBE2D3 UCK1 VAMP2 VARS2 VPS28 WASL WWTR1 XRCC1 XRCC4 YWHAB ZMYM2
Column: pone.0123047.s007.xlsx-Table_S6_C2_CPREACTOME_trt_5_--Unnamed_28

Genes (359): ABCC5 ABCC6 ACER1 ADRA1B AGPAT4 AKT2 AMD1 ANAPC7 ANGPT4 ANXA1 AP1S1 AP2A2 AP2B1 AP2M1 ARHGAP26 ARSI ARSL ASB5 ATP2B3 ATP2C1 ATP6V1G3 ATP6V1H AVP AVPR1A AVPR2 B3GNT2 B4GALT7 B9D2 BAD BDKRB2 BUB1B C4A CACNA1I CACNG2 CALM1 CALM3 CALR CAMK4 CASP10 CASP3 CASP9 CCKAR CCNT1 CCR10 CD247 CD79B CDC25A CDC26 CDH4 CDH8 CDK1 CDKN1B CDX2 CENPH CENPN CEP192 CERS5 CETN2 CFD CFL1 CHMP3 CHRM1 CHSY1 CKAP5 CLDN10 CLDN9 COL23A1 COL24A1 COL4A4 COL4A5 COX5A CPT2 CRTAM CSF2 CTNNB1 CTPS1 CTSB CUBN CXCL12 CYP17A1 CYP24A1 CYP2C19 DCTN1 DEFB107A DEFB116 DHFR DHX38 DIS3 DLG1 DNAJC6 DNER DNM2 DOCK6 DSP DUSP6 E2F1 E2F5 EIF3D EIF4A1 EIF4B EIF4E EIF4G2 ELMO1 ELOVL4 EP300 ERCC3 ERCC5 EXOSC9 F11R FBXW7 FEN1 FGB FGD1 FGD3 FGF19 FGF23 FGF3 FGF4 FGFR1 FGFR2 FGFR3 FGFR4 FOXO4 FYN FZD4 GABRB2 GALNT3 GBA3 GFPT2 GJB5 GNA14 GNAL GNAT1 GNB4 GNG12 GNG13 GNG4 GNG5 GNG8 GNGT1 GNGT2 GP9 GPC6 GPX1 GRIN1 GRIN2D GRIP2 GSN GSTA5 GTF2E1 GTF2F1 GTF2H2 GYG2 H2AC4 H2AC6 H2AC7 H2AZ1 H2BC1 H2BC13 H2BC3 H2BC5 H2BC9 HCN3 HDGF HEXA HEY1 HLA-DPA1 HLA-DQA1 HLA-DRB5 HNRNPA0 HRAS HRH4 HSD3B2 HSPB1 HSPD1 HTR3B IFNA10 IFNA14 IGFBP1 IKBKG IL5RA IRAK2 IRAK4 IRF2 IRF3 ITGA1 JUN JUNB KARS1 KCND3 KCNJ11 KCNJ2 KIF13A KIFC3 KLC1 KPNA1 KRAS LCK LCP2 LHB LIPC LPL MAP2K1 MAP2K6 MAP3K7 MAPK14 MCM6 MCM8 MDM2 MEF2A MGAT4C MGST1 MMP3 MNAT1 MPL MT-CO2 MTHFR MTOR MTR MYC MYF5 MYL1 NCAN NCBP1 NCBP2 NCOA6 NCSTN NEURL1 NKX2-2 NOTCH2 NR2C2AP NRAS NSDHL NUP205 NUP214 NUP37 NUP42 NUP43 NUP54 NUP85 NUP93 OGN ORC5 ORC6 PAK2 PAPOLA PARN PCK2 PCNA PDE1B PDE6A PGK1 PI4K2B PIGT PIK3CB PIK3CD PIK3R1 PIK3R5 PLA2G2D PLA2G4A PLA2G6 PLBD1 PLCB3 PLK1 POLD1 POLD2 POLD3 POLR2B POLR2C POLR2D POLR2E POLR2J POLR2K POLR2L POLR3E POLR3GL PPP2R5D PRKACB PRKAG3 PRKCQ PRKD1 PSMA1 PSMA2 PSMA4 PSMB1 PSMB10 PSMB2 PSMB3 PSMB4 PSMB5 PSMB6 PSMB8 PTK2 PTPRC RAC1 RAF1 RALB RASGRP1 RBM8A RFC5 RHOB RICTOR RPA2 RPL13 RPS27A RPS6KA1 RPS6KA3 SCP2 SDHB SELENOI SGSH SH3KBP1 SLC16A3 SLC1A3 SLC22A11 SLC25A17 SLC2A2 SLC32A1 SLC35D1 SLC36A1 SLC40A1 SLC6A19 SLC6A20 SMAD4 SMARCD3 SMURF2 SNAPC1 SNRPE SOCS3 SPCS1 SPTBN1 SRC ST3GAL3 STX1A SUPT4H1 TAB1 TAF1B TAP1 TAX1BP1 TDP1 TEAD3 TGFB1 TLN1 TNNI3 TRAF6 TUBA4A TUBB4A TXNDC5 UBA52 UBE2C UCK2 USP9X VPS36 WARS2 WASL XRCC5 YAP1 YWHAB ZDHHC21
Column: pone.0123047.s007.xlsx-Table_S6_C2_CPREACTOME_trt_5_--Unnamed_29

Genes (364): ABCC6 ABCC8 ACER2 ADRA1D AGPAT5 AKT3 AMDHD1 AP1B1 AP1S2 AP2B1 AP2M1 AP2S1 APBB1IP APLNR ARHGAP28 ARSF ARSJ ASB6 ATP2C1 ATP2C2 ATP6V1H AVPR1B AVPR2 B3GNT3 BCAN BCL2L11 BIRC5 BUB3 C3 C4BPA CACNA1S CACNG3 CALCA CALM2 CAMK4 CAMP CANX CASP3 CASP9 CCKBR CCNT2 CCR2 CD28 CDC25C CDH5 CDH9 CDK1 CDKN1A CDKN2A CDT1 CENPI CENPO CEP250 CEP43 CERS6 CFH CHMP4A CHRM1 CHRM3 CHSY3 CKAP5 CLASP1 CLDN11 CLU CNOT9 COL24A1 COL25A1 COL4A5 COL5A1 COX5B CRB3 CREBBP CSF2RA CTNND1 CTPS2 CTSC CXADR CXCL8 CYP19A1 CYP26A1 CYP2C8 DDIT3 DEFB107B DEFB118 DHFR DHX9 DIS3 DLG3 DNASE2 DOCK8 DTNBP1 DTX1 DUSP7 ECT2 EDC3 EGF EHMT2 EIF3E EIF4A2 EIF4E EIF4EBP1 EIF4G1 EIF4G3 ELOVL5 ERCC6 ETNK1 F2 F7 FABP4 FGD2 FGD4 FGF2 FGF3 FGF4 FGF5 FGFR3 FGFR4 FGG FNTA FYN FZD5 GAB1 GAB2 GABRB3 GALNT5 GINS1 GJB6 GLA GMPPA GNA15 GNAO1 GNAT2 GNB5 GNG13 GNG2 GNG5 GNG7 GNGT1 GNGT2 GRB2 GRIN2A GSTM1 GTF2A1 GTF2E2 GTF2F2 GTF2H3 GUSB GYS1 GZMB H2AC6 H2AC7 H2AC8 H2BC11 H2BC14 H2BC3 H3-3A HCN4 HDAC1 HERPUD1 HEXB HEY2 HLA-DPB1 HLA-DQA2 HNRNPA1 HPRT1 HRAS HS6ST2 HTR1A HTR3C HYOU1 IDH3G IFNA14 IFNA16 IKBKB IL18 INPPL1 INS IRAK1 IRAK3 IRF3 IRF7 ITGB1 JUN KAT2A KCNF1 KCNJ12 KCNJ3 KHSRP KIFC3 KL KLC2 KLKB1 KPNA2 LARS1 LCK LGMN LMNA LPA LRP2 MAD2L1 MALT1 MAML1 MAP2K2 MAP2K6 MAP2K7 MAP3K8 MAPKAP1 MCM10 MCM7 MCOLN1 MED1 MEF2C MGAT5 MGST2 MLST8 MMP7 MRC1 MT-CO3 MYF6 MYL12B MYO18A NADK NCBP2 NCK1 NCOR1 NELFE NKX6-1 NOD1 NOTCH3 NR2E1 NR4A1 NRG1 NTRK1 NUMB NUP210 NUP35 NUP43 NUP50 NUP58 NUP62 NUP88 OMD ORC1 ORC6 P2RY12 PABPC1 PACS1 PCF11 PCNA PDE6B PDPK1 PFKFB1 PI4KA PIGU PIK3CD PIK3R1 PIK3R2 PIK3R6 PKLR PLA2G2E PLBD1 PLCG1 PMVK PNPLA8 POLD2 POLD3 POLD4 POLR2C POLR2D POLR2E POLR2F POLR2K POLR3F POLR3H POM121 PRKACA PRKACG PROC PSMA1 PSMA2 PSMA3 PSMA5 PSMB10 PSMB2 PSMB3 PSMB4 PSMB5 PSMB6 PSMB7 PSMB9 RAC1 RALGDS RAN RASGRF1 RASGRP1 RASGRP2 RBBP4 RHEB RHOC RNPS1 ROBO1 RPA1 RPA3 RPL13 RPL13A RPS11 RPS27A RPS6KA1 RPS6KA2 RPS6KA5 RRN3 SDC1 SDHC SERPINE1 SGMS1 SLC10A1 SLC16A8 SLC1A4 SLC22A12 SLC25A10 SLC27A2 SLC35D2 SLC36A2 SLC38A2 SLC41A1 SLC6A2 SLC6A6 SMAD7 SNAPC2 SNRPF SOS1 SPCS2 SPRY1 SPTBN2 SREBF1 ST6GAL1 STAT1 SUPT5H TAB2 TAF1C TAP2 TARS1 TBK1 TBL1X TEAD4 TGFBR1 THEM4 TNNT1 TP53BP1 TPM1 TRIM25 TUBB1 TUBB4B UBE2C UBE2D1 UCHL5 UMPS VAMP2 VCAN VPS37A XRCC6 YARS2 YES1 YWHAB
Column: pone.0123047.s007.xlsx-Table_S6_C2_CPREACTOME_trt_5_--Unnamed_30

Genes (357): ABCC8 ABCC9 ACER3 ADRA2A AP1G1 AP2A1 AP2M1 AP2S1 APIP APOA1 APP ARHGAP29 ARHGEF9 ARSG ARSK ASB7 ATP2C2 ATP4A AVPR2 B3GNT4 BGN BRCA1 C3AR1 C4BPB CAB39 CACNB1 CACNG4 CALCB CALM3 CASP2 CASP6 CASP9 CBL CCL11 CCN2 CCR3 CCR5 CD4 CDC26 CDC27 CDC37 CDH6 CDK1 CDKN1A CDKN1B CDKN2B CENPA CENPK CENPP CEP290 CERT1 CFHR3 CHMP4B CHRM3 CHRM5 CLASP1 CLDN1 CLDN12 CNOT12 CNTRL COL25A1 COL27A1 COL5A1 COL5A2 COX4I1 COX6A1 CP CSF2RB CSGALNACT1 CTNNB1 CTSD CYBA CYP1A1 CYP26B1 CYP2C9 DAD1 DCK DDX11 DEFB108B DEFB119 DNAJB11 DNAJC8 DNM1 DNM2 DOCK9 DTX2 E2F1 ECSIT EDC4 EGF EGFR EIF3F EIF4A3 EIF4G1 EIF4H ELL ELOVL6 ERCC8 ETNK2 F11R FBXL3 FCER1G FCGR1A FCGR2B FGD1 FGD3 FGF20 FGF4 FGF5 FGF6 FGFR1OP2 FGFR4 FN1 FRS2 FTH1 FZD6 GABRG2 GALNT6 GAS2 GINS2 GJB7 GLB1 GMPPB GNAI1 GNAS GNAT1 GNAZ GNG10 GNG2 GNG3 GNG7 GNG8 GNGT2 GPAT4 GRAP GRB2 GRIN2B GSTM4 GTF2A2 GTF2F1 GTF2H3 GTF2H4 GXYLT1 GYS2 H2AC14 H2AC7 H2AC8 H2BC11 H2BC12 H2BC15 H2BC5 HCK HDAC10 HEYL HLA-DQA1 HLA-DRB1 HNRNPA0 HNRNPA2B1 HRAS HS6ST3 HSPA5 HSPG2 HTR1B IFNA16 IFNA17 IKBKG IL1A IMPDH1 INSR IRAK2 IRAK4 IRF7 ITSN1 JAK1 JUN JUP KAT2B KCNA1 KCNG1 KCNJ14 KCNJ4 KDELR3 KERA KHSRP KLB KLC3 KNG1 KNL1 KPNA3 LARS2 LDHD LHB LIMK1 LMNB1 LONP2 LPL LY96 MAML2 MAP2K1 MAP3K7 MAPK1 MAPK14 MAPKAP1 MCM2 MCM8 MDM2 MED10 MGST3 MMP8 MRC2 MTOR MYD88 MYL2 MYOD1 NADSYN1 NCOR2 NEK2 NELFCD NOD2 NOTCH4 NPAS2 NR2E3 NR5A2 NRG2 NUP214 NUP37 NUP42 NUP50 NUP54 NUP85 NUP93 ORC2 PAK1 PDE6G PDPK1 PGAM1 PI4KB PIGV PIK3CA PIK3CG PIK3R1 PIK3R3 PKM PLA2G2F PLCG1 PLCG2 PLK1 PNPLA8 POLA1 POLD1 POLD3 POLD4 POLR2A POLR2D POLR2E POLR2F POLR2G POLR2L POLR3GL POLR3K POMC PPP2CA PREB PRELP PRIM1 PRKACA PRKACB PRKAR1A PROS1 PSEN1 PSMA1 PSMA2 PSMA3 PSMA4 PSMA6 PSMB2 PSMB3 PSMB4 PSMB5 PSMB6 PSMB7 PSMB8 PSMC1 PTK2 RAC2 RAE1 RASGRF2 RASGRP2 RBM8A RGMA RHOG ROBO2 RPA2 RPL13A RPL14 RPS12 RPS6 RPS6KA2 RPS6KA3 SC5D SDC2 SDHD SGMS2 SHC1 SKI SLC10A2 SLC1A5 SLC22A15 SLC38A1 SLC3A2 SLC41A2 SLC5A6 SLC5A7 SLC6A20 SLC7A1 SNAPC3 SNRPG SP1 SPCS3 SPRY2 SPTBN4 SQOR SRRM1 SSRP1 ST6GALNAC2 STAT2 STAT3 STEAP3 TAB3 TAF1A TARBP2 TBL1X TBL1XR1 TGFBR2 TGS1 TNFAIP3 TNNT2 TPM2 TRIB3 TUBB2A TUBB6 UBA52 UBE2C UBE2D1 UBE2D2 UBE2D3 UBE2E1 UBTF UPB1 VAMP7 VARS1 VPS37B XPA XPO1 XRCC4 YWHAB YWHAE
Column: pone.0123047.s007.xlsx-Table_S6_C2_CPREACTOME_trt_5_--Unnamed_31

Paper: PMC4386824 (part 11 of 41)
